Paper: PMC11819563
Gene lists read by software from the paper's tables and supplementary files (Rummagene). Names were converted to human gene symbols, whatever the organism studied; row order is not kept.

Column: v1.xml-Table_3-Ensembl_Gene_ID; v1.xml-Table_3-Gene
Genes (17): LEP XCR1 SERPINE1 PLA2G7 IL31RA PTGS2 IL1R2 PTGER3 EPHB2 CCL20 NOS2 CCR2 CRH FN1 GPR32 P2RX1 PTGIS
